Paper: PMC12077042
Gene lists read by software from the paper's tables and supplementary files (Rummagene). Names were converted to human gene symbols, whatever the organism studied; row order is not kept.

Column: 12882_2025_Article_4126.nxml-Table_2-gene
Genes (9): CCDC159, CHRDL1, CSF3, ECT2, FHAD1, FOS, GAPDH, INHBB, PTAFR
